Paper: PMC9314350
Gene lists read by software from the paper's tables and supplementary files (Rummagene). Names were converted to human gene symbols, whatever the organism studied; row order is not kept.

Column: 41467_2022_Article_31890.nxml--Primers
Caption: used in this study (Integrated DNA Technologies, Coralville, IA, USA) are listed in Table **1**  Human and mouse primer sequences for qPCR analysisGAPDHAPLNRC3SERPINA3TEKIFIT1CFBKITCXCL10CADH13EVLIL18BMP2HSPG2LAMA4COL4A1Il6Cxcl10TnfaIl1bSerpina3n
Genes (15): HSPG2 GAPDH KIT C3 TEK EVL SERPINA3 COL4A1 IFIT1 APLNR CFB CXCL10 LAMA4 IL18 BMP2

Column: 41467_2022_31890_MOESM4_ESM.xlsx-Figure_3-Unnamed_5
Genes (8): TEK CXCL10 C3 IFIT1 SERPINA3 ERG KIT APLNR

Column: 41467_2022_31890_MOESM4_ESM.xlsx-Figure_5-Ctrl_siRNA
Genes (805): SNRPB CST3 RPS13 CAVIN2 CNN2 TLN2 DCPS ST13 COPB2 MUCL1 MVP CTSZ PDLIM7 CLIC4 CDV3 PDCD6IP SRGN PSMC2 AP2M1 DDX39A LARP1 SERINC1 ARPC3 WFS1 RPL7A RAB7A YBX3 AKR1B1 FSCN1 EZR ACTR2 MAP1LC3A UCHL1 MTSS1 TRIP10 CLU PSMC5 FLNA RPL36 SFPQ PGD HSPA4 PCDH1 CD9 KCTD12 CS COPA EHD2 CCN2 PSMB3 HSP90AB1 ITGB1 STIP1 PLOD1 FLNC RPL7 CAVIN1 GGH CDH5 EIF6 APRT PSMB4 MYBL2 NPEPL1 TCEAL5 GNAI2 ACAT2 TP53BP1 FERMT2 MDH1 SOD1 FIS1 TXNRD1 PDCD5 NES ESM1 OPTN HNRNPK RECQL CMPK1 RPL30 TINAGL1 SNCA EIF3B SF3B1 NMT1 CPSF6 SNRPD3 CWC15 PCBP1 RPS26 NME2 RPS27A KRT17 YBX1 NAA10 ASPM VWF HNRNPA2B1 ACTB TIPE3 FTL CCT4 PSAP RPS7 ALDOA HSPG2 AKR1A1 AGRN KRT1 RPLP1 RPS17 XPO1 CD99 ILF2 EIF1AX LGALS3BP MAP1B LRRC59 ARHGAP42 PRKDC YWHAE G3BP1 GDI2 MDH2 G6PD API5 TPI1 BCAT1 PPIA MTDH KPNB1 ARHGDIA EP300 PSMC6 RPS16 TGM2 PEBP1 ANXA1 PSMA2 ACOT7 RPS8 MARCKSL1 GMPR ARPC1B TFG PPIC PRKCSH SNCG JPT1 CRIP2 LOXL2 REEP5 SARS1 DYNC1I2 TALDO1 FUS PPA1 RPS24 HMGN1 ATP5IF1 SPATS2L OLA1 CLEC14A RSU1 LAMP1 MYOF RPL37 HNRNPD CAPRIN1 SPRR1B PSMD3 S100A8 PSMD11 SYNCRIP PSMD12 SERPINB1 AP2B1 MYH9 SMR3B ATP5F1A RNH1 IDH1 UBA2 LDHB KRT6A TXN MT2A RAB11A DLD ALCAM MIF APP RPL18A PALM2AKAP2 ISG15 LAMC1 HRNR C19orf25 RPS19 OGFR ARG1 STX12 CAND1 KRT14 SUMO4 SUB1 RPL6 RDX WDR1 SNRPD1 EPHB4 TARS1 PSMD6 MAN2B1 IARS1 HSPA1B RABGAP1 THBS1 P2RX4 KRT10 EEF1D ALYREF RPL18 KRT6B PFKL RPS25 WARS1 SEC23A SNRPF RPS18 ERP44 TNPO1 TUBA1A DBN1 HTRA1 PSMD8 RAN YKT6 ARFGEF2 GSS NCKAP1 RPS9 EEF1A1 NAP1L2 UBE2L3 COPG1 CBR1 EIF4B HSPA8 MANF APEH FASN AKR1C3 ANP32A FABP5 SERPINB4 PPM1G PSMA6 ENO1 LSM4 RCN3 TPM3 RPL38 HUWE1 CYFIP1 AHSG UNC45A FLG DCTN2 CALM3 SERBP1 H3-4 GLO1 LMNA RPL31 DENR GRN GSR H1-2 PSMA1 ALB FAHD1 DPYSL2 PSME2 SAFB TMSB4X KHSRP NASP PGK1 PSMD14 H2AC20 APEX1 PARK7 ACTN4 CAPZA1 MCAM RTN3 CD109 ARCN1 LAMA4 CSTB ARHGDIB KRT16 TLN1 ILF3 XRCC6 VASP YWHAB CFL1 FHL3 PYGB RPL5 PEPD ATP5F1B ANP32E EIF3J PLS3 ACLY SERPINE1 ANKFY1 KTN1 PSMB7 COL5A1 H4C1 RPSA SERPINH1 TAPBP CPPED1 TPM4 KARS1 BASP1 H2BC18 USP5 EEF1G DNAH8 TCP1 AHNAK CTSC NSFL1C CTTNBP2NL HMOX1 MYL6 FBN1 RPL23 PDLIM5 HLA-A CDH13 RPL23A HSP90AA1 DEK PNPLA8 PNP RAP1GDS1 DDX3X PGAM1 GOLGA3 TBCA COL18A1 PRMT5 HSPA9 CLTC ATP6V1H RANBP1 NAMPT CAPN1 EEF2 CASKIN2 ENTPD5 SEPTIN7 FLII HMGB1 EIF5B COL1A2 MSN MAGED2 GABRA1 PRH1 PRPF8 COPB1 STOM LTA4H DTD1 C1QBP IDI1 TTC12 RPS6 SPRR2D IPO5 PLAUR PSMD4 EIF3CL NT5E PSMG1 ALDH18A1 GBA1 SFN ANPEP RPL24 UAP1 RACK1 S100A10 RPS2 STMN1 EIF5A2 PDIA3 NIBAN2 CD44 VARS2 LGALS1 SCRN1 RP2 HSP90B1 CALD1 TXNDC5 CKAP5 COL4A1 HNRNPU KPNA4 CACYBP ADSS2 SERPINB9 NAXE CD63 FHL2 ATP6V1A MAP4 GAPDH CCT5 NAGK SBSN NPC2 RPS5 HNRNPC QARS1 GNS ADRM1 HNRNPR CNDP2 GART EIF3H NUCKS1 EFEMP1 COL4A2 SET PDIA4 NUDT5 TCEAL4 PSMC3 KPRP CCT8 TKT CDC42 STUB1 RAB1A ICAM2 DKK3 ARF4 GARS1 RIGI EIF4G1 KRT81 NPEPPS HDGFL2 CSRP1 RNF213 VIM NUDC SERPINC1 MAP7D1 SGTA FDPS LYZ PLBD2 STAT1 S100A13 LAMB1 CTSB CRELD2 RPS27L CORO1C ARFGAP1 RPL21 PRKAA1 PPIB HEXB MARCKS PSMD1 FLG2 LYVE1 EIF2AK2 SNRPD2 EFTUD2 OPA1 RANBP3 TMSB10 GSTO1 EIF4A2 KRT2 MFAP1 OGDH RPS3 IGFBP4 CLDN5 PXDN SDC4 METAP2 PIP5K1C AP2A1 RRAGA RPL28 RPL27 ARL6IP5 PDIA6 CYCS RPS11 SNRPA RPL4 SEPTIN2 CASP7 CASP3 KPLCE UBA1 LAMP2 EEF1B2 YWHAQ PSMA5 PYCARD NT5C2 HSPH1 OGA UBE2E1 HMGN2 PDIA5 YWHAG CCDC124 ITSN1 IFIT1 DAP DSP CTHRC1 YTHDF3 PSMA3 SUSD5 CTNNA1 ESYT1 LAP3 HMGB3 GCN1 HSPB1 FARSB SNX6 EIF2S3 COL1A1 S100A7 MATR3 RRBP1 CKAP4 RPL35 S100A6 BLMH PDCD1LG2 EIF3A OAS2 PHPT1 ANXA5 PKM P4HB HLA-B NPM1 POFUT1 IFIT3 MYL12B PCNP HS1BP3 SPTAN1 APLP2 GDI1 HSPA5 HARS1 BORCS6 CUL4B SKIC2 EIF3D TXNL1 RRAS RPLP0 VPS26A TAGLN2 CALR YWHAZ VCP S100A11 FSTL1 KRT9 UBE2NL CDC37 CALU PSMD7 PARP9 TUBB EIF3L PSMA7 RTN4 PRCP RPL13 RPLP2 HSPE1 PTX3 NUCLEOLIN FUBP1 RAB5A FAU MEPCE SARNP PTMA CAPZB RPL9 MARS1 RALA PROCR TNFSF13B HNRNPUL2 SRP68 FN1 CAPNS1 SPARC RPL10A SNX3 TPM1 SF3A1 ARPC4 CCT2 RPL3 PREP CLIC1 PLEC CNP MAPRE1 ANXA2 SEC24D IFI16 SPTBN1 SOD2 NPDC1 TMOD3 KLK11 LRRFIP2 RCN1 CHMP5 CFL2 AP3D1 GSTP1 MMRN1 SCAP HMGA1 PSMB5 IQGAP1 HNRNPA3 GPI BPNT1 SAMHD1 GMFB GOT1 XPNPEP1 IGFBP7 EIF2S2 TNFRSF10C INPP5D PACSIN2 KPNA3 ATL3 HNRNPA1 PPP1R14B LDHA KRT18 FTH1 PRDX2 ARPC2 CFH HLA-C CANX NAP1L1 CTSD FLNB NONO ACTR3 PSMB9 CAST PRDX6 IGF2BP3 LIMA1 CBX1 LRRFIP1 USO1 ARRB1 HINT1 IPO7 CAPN2 EEA1 PSMD13 MMRN2 LASP1 CNBP DYNC1H1 CCN1 VPS35 TTYH3 CNPY2 RPS20 AKAP12 ROCK1 CD93 MX1 RUVBL1 KRT5 EPHB2 GFUS RPS12 GBP1 DSG1 MUC2 PDXK ZYX ZNF318 ENG AIMP2 RPL10 RPL15 COTL1 SERPINB6 RABEP2 ITCH RAB10 DSTN KRT77 CCT3 PPP1CA ANXA6 WASHC2C RARS1 SEC24C RPL8 H1-4 PSMA4 RPL12 SF3B3 JUP COL5A2 CAV3 FKBP1A ECHS1 HMGA2 ACTN1 PRDX3 PRDX1 CAP1 DSC1 BCAP31 HK1 HEXA TUBA4A DDAH2 B2M S100A16 EIF3G RPL36A NAGA MACROH2A2 HNRNPDL PFKP XRCC5 DDB1 FABP4 PSMB1 DPYSL5 MMP1 LRRC47 MAT2A DCD SHROOM4 PTMS DHX9 TUBB3 UROD VCL PFN1 PPP2R1B PSMC4 GOT2 PTGR1 HNRNPAB YWHAH SSB ICAM1 PECAM1 TTLL6 CLTA CCT7 HDGF SND1 PDLIM1 RPL35A H1-5 CRK
